Paper: PMC12272974
Source: Rummagene, which extracts columns of genes from supplementary tables. Genes are given as human symbols even where the study used another organism, and not in the table's order.

Column: 12943_2025_2401_MOESM5_ESM.xlsx-Sheet1-id; 12943_2025_2401_MOESM5_ESM.xlsx-Sheet1-Unnamed_43
Genes (6): PSG3, CFHR1, TRIM24, PTGIR, POU2F2, SLC4A3

Column: 12943_2025_2401_MOESM7_ESM.docx-2-GENE
Genes (21): MKRN1, PTGIR, GAPDH, OSGIN1, ADAM8, TBP, BRD7, AKR1B10, BAG3, KEAP1, PTEN, SLC7A11, ZNF30, BMP6, TRIM24, NQO1, PSG3, AKR1C3, POU2F2, CXCR4, NFE2L2
